Paper: PMC10900432
Gene lists read by software from the paper's tables and supplementary files (Rummagene). Names were converted to human gene symbols, whatever the organism studied; row order is not kept.

Column: main.nxml-Table_3-Mix
Genes (5): KRAS LZTR1 PTPN11 RAF1 SOS1
